Gene lists read by software from the paper's tables and supplementary files (Rummagene). Names were converted to human gene symbols, whatever the organism studied; row order is not kept.

Genes (494): AADACL3, AARD, ABCG2, ACER2, ADAMTS3, ADCYAP1R1, ADD3, ADRB2, ADTRP, AEN, AFM, AGPAT2, AGTR1, ALPP, AMACR, ANK1, ANKRD13C, APBB3, APCS, APOL5, AQP2, ARAP3, ARHGEF19, ARL9, ATP1A2, ATP2A3, ATP6V1G3, AVIL, BEST3, BICD1, BICD2, BIRC7, BLOC1S4, BMF, BOD1L2, BTNL3, BTRC, BUB1B-PAK6, C10orf105, C17orf67, C18orf32, C19orf38, C1QL3, C1orf116, C1orf54, C1orf74, C21orf140, C3orf62, C8B, C9orf85, CACNA1F, CACNA1S, CACNG4, CAMKK2, CAMP, CAMSAP2, CASP8, CBLC, CC2D2B, CCL3, CCNG2, CD2BP2, CD93, CDH23, CDKN1B, CELF4, CHI3L1, CHRDL1, CHRM1, CHRNG, CHSY3, CMC2, CMTM3, CNGA3, COL24A1, COL4A1, COL5A3, CORO1C, CRADD, CREBRF, CRHR2, CRNKL1, CRYGA, CRYGN, CSF1, CSGALNACT1, CSPP1, CTPS1, CTSW, CUL9, CXCL6, CXCR1, CYP1A1, CYP1A2, CYP1B1, CYP21A2, CYSRT1, DAZL, DCAF12, DDIT4, DEFB105B, DEFB113, DEGS1, DISP1, DISP2, DMRTA2, DNAJC6, DND1, DNM1, DNMBP, DPM3, DRGX, DSC1, DSEL, DUSP18, EDC3, EDN3, EFCAB12, EHF, EIF2B5, EIF4E, EMC1, ENSA, ERICH5, ESAM, EXD3, FAHD2B, FAM20C, FAM53A, FBXL5, FBXO16, FBXO2, FCRL5, FEZF2, FGFBP3, FKBP6, FLACC1, FNDC7, FOSL2, FOXD3, FOXL2NB, FRG2, FRG2B, FTHL17, FZD9, GAB1, GAB3, GAL3ST4, GAN, GBX2, GDF15, GJA8, GMNC, GNAO1, GOLGA8M, GOLGA8S, GOLM1, GPBP1L1, GPR143, GPR52, GPR85, GPX2, GREM1, GRIK1, GRK4, GRPR, GSC, GTF2H3, GTF2H4, HAL, HDAC2, HELZ2, HES6, HIGD1B, HIVEP1, HMGCS1, HOMEZ, HOXA7, HPS4, HTR3C, ID1, ID2, ID4, IFFO1, IL17RE, INA, INAFM2, INSIG1, INTS14, IP6K3, IRF6, ISL1, ITGA8, JAZF1, KANK4, KANSL2, KCNJ13, KCNMB1, KCTD13, KCTD19, KIF5C, KLF13, KLHL4, KLK5, KRABD2, KRT39, KRT86, KRTAP22-1, KRTAP5-10, KRTAP9-3, KSR2, LACC1, LAMA2, LBX2, LCE2C, LCMT1, LCOR, LEKR1, LGALS9, LHX4, LILRB5, LIN28B, LONP1, LRIG1, LRRC10, LRRC49, LRRC8C, LTO1, LUC7L, MAK, MAN1B1, MANSC4, MCHR1, MCL1, MCUB, MDM4, MED23, MEGF10, MEI1, MERTK, MFAP3L, MICB, MIIP, MILR1, MMRN1, MOBP, MPDZ, MRGPRE, MRPL24, MTMR4, MVK, MYL2, MYO1E, NADK, NAPEPLD, NAT1, NBPF1, NCF2, NCR2, NDUFS7, NEK8, NEURL1, NGFR, NKPD1, NKX3-1, NLGN2, NLRP12, NMNAT1, NOD2, NPAS3, NPRL3, NR4A1, NUDT11, NVL, NXT1, ODF1, OLFM3, OR10AD1, OR10G3, OR1N2, OR4X1, OR51B2, OR5H14, OR6B2, OR6Y1, OR7C1, OR8H3, OSBPL9, OTOS, P4HA1, PAK3, PARM1, PAX8, PAX9, PCDH12, PCDHB3, PCOLCE, PCYOX1L, PDCL2, PDE9A, PDPN, PFKFB3, PGAP4, PGS1, PHACTR4, PHAF1, PHF11, PIK3AP1, PITPNM1, PKD2L2, PLA2G4E, PLCB4, PLEKHG7, PLK2, PLVAP, PMEPA1, PMP2, PMS2, POLL, POP7, PP2D1, PPFIA1, PPP1R36, PRPF18, PRTFDC1, PSORS1C1, PTF1A, PTGDR2, PXK, RAB20, RAB28, RETREG1, RFNG, RGL3, RGPD4, RGS2, RLF, RMND1, RNF166, ROMO1, RPRD2, RSPH4A, RTN4RL1, S100A11, S100A2, S1PR3, S1PR4, SATB2, SCGB1C2, SCNN1D, SCRN1, SCX, SEC14L3, SEC31B, SEC61A2, SEMA6A, SEMA6C, SERPINA12, SERPINB9, SERTAD4, SFTPC, SGMS1, SGSM3, SIGLEC8, SLC25A33, SLC25A36, SLC2A13, SLC2A7, SLC2A8, SLC44A4, SLC4A5, SLC51B, SLC5A1, SLC5A2, SLC7A8, SLCO1C1, SLFN11, SLIT2, SMCO4, SMOC1, SMTNL1, SMYD3, SNF8, SOWAHB, SPANXD, SPART, SPATA31A7, SPRY4, SPSB3, SPTLC3, SSX4B, ST18, ST6GALNAC5, STAB2, STAG3, STARD9, SULT1A2, SULT1C2, SUPT7L, SYF2, SYNE3, SYNGR3, SYNJ2, SYNRG, TAF1B, TAF5, TAFA1, TAOK3, TARP, TBC1D22B, TBCCD1, TBR1, TCP10L, TEKTL1, TERF2IP, TEX36, TFCP2L1, TFE3, TFPI, TGFB2, TGFBR2, TGM4, THAP11, THAP4, THBS1, THYN1, TIGD6, TIPARP, TLX2, TMC2, TMEM151A, TMEM254, TMEM65, TNPO2, TNS3, TOM1, TP53INP1, TRIB2, TRIM45, TRIM68, TSC22D1, TSPAN12, TTLL3, TXLNB, TXNIP, U2AF1, UBAP2, UBE2L3, UCN2, USP7, VPS37C, VSIG10L, VSTM4, WDR17, WDR70, WDR87, WIPI1, WTIP, XG, YAF2, ZBTB10, ZBTB38, ZBTB42, ZDHHC1, ZDHHC5, ZFP90, ZIC4, ZKSCAN3, ZKSCAN4, ZMIZ1, ZNF141, ZNF18, ZNF213, ZNF229, ZNF302, ZNF346, ZNF436, ZNF449, ZNF497, ZNF506, ZNF514, ZNF610, ZNF662, ZNF678, ZNF728, ZNF74, ZNF740, ZNF750, ZNF75A, ZNF75D, ZNF91, ZPLD1, ZSWIM9, ZXDC
Column: 41598_2019_44991_MOESM5_ESM.xlsx-Feuil1-Unnamed_0
Caption: Supplementary Dataset S4

Genes (987): A2ML1, ABAT, ABHD5, ABTB2, ACAP1, ACE2, ACP5, ACSM2B, ACTA1, ACTB, ACTBL2, ADAM20, ADAMTS10, ADAMTS3, ADAMTS6, ADAMTSL5, ADCY5, ADGRE1, ADGRG2, ADIG, ADIRF, ADRB2, AGMAT, AGMO, AIF1, AIFM2, AIFM3, AKAP1, AKAP6, AKAP8, AKR1C8, ALAD, ALDH1A1, ALDH1B1, ALDH3A1, ALDOB, ALPL, AMDHD1, AMPD1, AMY1B, AMY1C, AMY2B, ANKMY1, ANKRD16, ANKRD27, ANKRD30A, ANKRD39, ANKRD45, ANKRD54, ANKRD62, ANKRD66, ANKS1B, ANKS6, ANXA7, AP3B2, APBA3, APOA5, APOM, ARHGAP6, ARHGDIG, ARHGEF1, ARHGEF17, ARHGEF37, ARID3C, ARMC2, ARMS2, ARPP21, ARSK, ASAP1, ASB13, ASTN1, ATP11C, ATRX, AVPR1B, AXIN2, B3GALT4, B4GALT1, B4GALT5, BAG4, BANF2, BARHL2, BBS9, BCKDK, BEND5, BEND7, BEST2, BEST3, BICD2, BID, BMP10, BMP5, BMP7, BOD1L2, BOLL, BPI, BPY2B, BRME1, BTG1, BTLA, C10orf88, C14orf132, C16orf96, C18orf63, C19orf18, C1QTNF9B, C1orf116, C3orf22, C5orf58, C8orf48, C9, CABP4, CACNA1F, CACNA1S, CACNA2D1, CACNG4, CADM3, CAMK1, CAMK1D, CATIP, CATSPERE, CBLC, CCDC13, CCDC171, CCDC172, CCDC190, CCDC28B, CCDC30, CCDC51, CCDC85A, CCND1, CCNI2, CCR7, CD101, CD27, CD300LD, CD52, CD79A, CDH10, CDIP1, CDKL3, CDX1, CDYL, CEMP1, CEP20, CEP89, CES5A, CFAP107, CFHR2, CGREF1, CHCHD10, CHCT1, CHIC1, CHKA, CHL1, CHODL, CHRDL1, CHRNB3, CHRNG, CHST6, CHST9, CHURC1-FNTB, CIDEB, CIDEC, CIMAP1D, CLCN1, CLCN3, CLCN6, CLDN11, CLDN25, CLDN3, CLEC4E, CLIC6, CLRN1, CLVS2, CMC4, CMPK2, CMTM7, CNBD1, CNNM2, CNTFR, CNTN4, CNTNAP4, COG7, COL25A1, COL6A3, COMMD3-BMI1, CORO1C, CPA5, CPB1, CPSF4L, CR2, CRADD, CREG2, CRYBA4, CSDC2, CSKMT, CSMD3, CST5, CSTF2, CT45A2, CT45A8, CT45A9, CT83, CTAG2, CTAGE15, CTSC, CUZD1, CYP1A1, CYP1A2, CYP27C1, CYS1, CYTH2, CYTL1, DAP, DCDC2C, DCLK3, DCN, DCSTAMP, DCUN1D2, DDT, DDX27, DEFB103A, DEFB106B, DEFB112, DEFB126, DENND1C, DFFB, DGKG, DHX29, DKK1, DMAP1, DNAJB4, DNAJC5G, DOK2, DOK5, DPP4, DPP6, DPP8, DPPA2, DRAP1, DRD1, DRGX, DSTYK, DTWD1, DUSP19, DUSP26, DUSP29, DUSP4, EBLN1, ECHDC3, EDC4, EDN1, EEF2K, EEF2KMT, EFCAB3, EHF, EID1, ELFN1, ELOVL4, ELP4, EMC1, EMC8, EMD, ENDOD1, EPB41L4B, EPPIN, ERAP2, ERP27, ETFBKMT, ETV2, EVI2A, EXOSC5, F10, F2RL2, FAM110A, FAM110B, FAM174B, FAM178B, FAM222A, FAM241B, FAM47C, FAM76B, FAM90A1, FBH1, FEZF1, FGF18, FGF7, FHDC1, FKBP7, FLT1, FMO4, FNDC4, FOXA3, FOXD4L3, FOXE3, FOXI1, FOXL1, FOXN3, FOXQ1, FRAT2, FRG2, FZD6, G2E3, GAB1, GABBR1, GABRA4, GAL3ST3, GAL3ST4, GBP7, GCA, GCLC, GDAP1L1, GDF11, GDF6, GGA3, GGN, GJA8, GLCE, GLOD4, GLYATL3, GMPR, GNAI1, GNAT3, GNG13, GPHA2, GPIHBP1, GPR162, GPR34, GPX2, GRAMD4, GREB1, GRP, GRXCR1, GSC, GSK3A, GSTZ1, GTF3C3, GZMM, H1-0, H2AB1, H2BC3, H3C6, HAPLN2, HBZ, HCRTR2, HEATR9, HENMT1, HERC2, HES5, HGH1, HK2, HLA-DRB5, HOMER1, HOXB6, HOXB7, HOXC9, HPGDS, HPSE, HPX, HRH4, HS3ST3A1, HS3ST6, HS6ST3, HSD17B3, HSPA12A, HSPA14, HSPB9, HTR1B, IBSP, ID1, IER5L, IFIT5, IGF1, IGFL2, IL16, IL17D, IL18, IL21, IL25, IL27RA, IL33R, IL7R, INHBE, INKA1, INPP1, INSL6, INTS6L, INTU, IQCJ, IQGAP2, IRX1, IRX2, ITGA9, ITIH6, JAM3, JKAMP, JMJD1C, KANK4, KBTBD2, KCNA1, KCNA10, KCNC2, KCNE5, KCNH1, KCNH7, KCNMB1, KCNN2, KCTD6, KDM1A, KDR, KIAA1328, KIF12, KIF1A, KIF21B, KIRREL3, KLF12, KLF16, KLF7, KLHL29, KLHL34, KLK2, KLRG2, KRABD2, KRCC1, KRT12, KRT28, KRT31, KRT74, KRTAP10-7, KRTAP10-9, KRTAP19-7, KRTAP22-1, KRTAP3-1, KRTAP5-11, KRTAP9-2, L3MBTL4, LACC1, LAD1, LAG3, LAMP5, LAT, LAT2, LBH, LBX2, LCE1D, LCE3E, LCE6A, LCLAT1, LCN12, LCP2, LEF1, LEP, LETM2, LGALSL, LHFPL5, LILRA6, LIMS4, LPAR3, LPIN1, LPO, LRFN1, LRP4, LRRC10, LRRC18, LRRC66, LRRC74A, LRRC74B, LRRC75B, LRRIQ1, LSP1, LTK, LUC7L, LURAP1L, LZIC, MAD2L1BP, MAFG, MAGEA1, MAGEA3, MALSU1, MAN1B1, MAP3K19, MAP3K5, MARVELD2, MATK, MCF2L, MCM9, MED13, MED31, MEOX1, METTL17, METTL18, MFAP5, MIA, MICB, MIDEAS, MIIP, MMACHC, MMEL1, MMP1, MMP10, MMP15, MMP19, MMRN2, MN1, MOCS1, MPI, MRGPRG, MRGPRX4, MRPL14, MRPL17, MRPL36, MRPS26, MRPS34, MRS2, MS4A2, MSH4, MTERF4, MUC7, MVP, MYBPC3, MYH15, MYH4, MYOCD, MYOG, MYOT, NALF1, NAPEPLD, NAV2, NCBP2AS2, NCOA7, NCR1, NELFE, NETO2, NEURL1B, NEURL4, NEUROD1, NHERF2, NIPA2, NIPBL, NKX1-1, NKX2-2, NKX3-1, NLRC4, NLRP2, NLRP4, NLRP8, NMBR, NOP14, NOX5, NPBWR1, NPHP3, NPHS2, NPPA, NPR1, NPY4R, NPY5R, NR2E3, NR3C1, NR4A3, NRARP, NRN1L, NSUN3, NTRK3, NUDT17, NUP210L, NUP58, NUTM2A, OBSCN, OCA2, OGFOD2, OGFOD3, OLR1, OR10H5, OR10J1, OR10Q1, OR14A16, OR2D3, OR4C12, OR4L1, OR51V1, OR52A1, OR52I1, OR52K2, OR52N1, OR5AS1, OR5B17, OR5I1, OR5M9, OR8I2, OSBPL10, OTOF, P2RX5, PAG1, PARD6B, PAX8, PCARE, PCDHA9, PCDHB10, PCDHB3, PDCD1, PDE11A, PDE1B, PDE6G, PDE9A, PDGFC, PDIK1L, PDILT, PDP1, PDPK1, PDZD9, PER1, PERM1, PEX26, PHETA2, PHLDB3, PHOX2A, PIANP, PIK3AP1, PIM1, PKN2, PKP3, PLA2G7, PLAC8L1, PLAC9, PLEKHA4, PLEKHG3, PLEKHH2, PLLP, PLPPR5, PLXNA3, PMEPA1, PNLDC1, PNRC2, PODN, PODNL1, POLR1H, POLR2J, POLR2J3, POM121L2, POTEB2, PP2D1, PPA2, PPARGC1B, PPBP, PPFIA4, PPFIBP2, PPP1R16B, PPP1R1C, PPP1R21, PRAMEF1, PRAMEF13, PRAMEF19, PRAMEF20, PRICKLE3, PRKAR1A, PRKG1, PROKR2, PRR14L, PRR23C, PRR3, PRSS12, PRSS53, PRSS56, PRSS57, PSG4, PSKH2, PSMB10, PSMB4, PSPH, PSTK, PTAR1, PTCD3, PTPN22, PTPRN2, PXDN, RAB11FIP2, RAB2B, RAB7B, RANBP10, RASD1, RASSF3, RASSF8, RBM48, RBMY1F, RCAN1, RDH8, REG3A, RELB, RELL2, RESF1, RFFL, RFLNA, RGP1, RGS4, RHBDF2, RHD, RHOXF2B, RIPPLY1, RNF125, RNF151, RNF215, RNLS, RORB, RPSA2, RRAGC, RRM2, RTKN, RTL5, RTL8B, SALL4, SAMSN1, SAP30BP, SAXO1, SBK3, SCAF11, SCAND1, SCAPER, SCGB1D1, SCIN, SCML2, SCN3A, SCN4A, SCNN1D, SCX, SCYL2, SCYL3, SDC4, SEC22A, SEMA3A, SEMA3F, SEMA5A, SERPINH1, SETBP1, SFTPB, SFTPC, SGMS1, SH2D1A, SHC2, SHD, SHOX2, SIRPG, SIX2, SKIC8, SLC15A3, SLC16A12, SLC16A6, SLC19A1, SLC1A2, SLC23A3, SLC25A31, SLC25A33, SLC25A37, SLC27A5, SLC27A6, SLC2A4RG, SLC35F2, SLC35G5, SLC35G6, SLC38A6, SLC39A5, SLC45A3, SLC47A2, SLC51B, SLC5A8, SLC60A1, SLC61A1, SLC6A1, SLC71A1, SLC75A1, SLC7A14, SLC7A8, SLC8A2, SLFN12L, SLIT1, SLITRK4, SLU7, SMAGP, SMKR1, SMURF1, SNAI1, SNPH, SNRNP27, SNX31, SOAT2, SOWAHA, SOX6, SP140, SPACA5B, SPATA31D1, SPATC1, SPDEF, SPG7, SPN, SPP1, SPRED1, SPRR2D, SPTLC3, SRARP, SRPK2, ST18, ST8SIA6, STAM2, STING1, STK3, STK38L, STRN4, STX19, STX3, SUPT20HL2, SWAP70, SYCP2L, SYDE1, SYNJ1, SYNRG, SYT1, SYT15, SYT2, SYT6, TANC2, TANK, TAPT1, TARP, TAS2R13, TAS2R14, TAS2R38, TAS2R41, TASL, TASOR, TBC1D30, TBX6, TCEA3, TCEAL5, TCF24, TCF7, TCN1, TEAD4, TEC, TECPR1, TECTA, TEK, TEKTIP1, TEX36, TEX38, TEX44, TEX46, TFEC, TGIF2, TGM1, THAP2, THBS1, TIFAB, TIGD5, TIMCC, TIMM44, TIMM8A, TIPARP, TLCD3A, TLR10, TLR6, TM2D3, TMCO6, TMEM106A, TMEM158, TMEM177, TMEM201, TMEM209, TMEM217, TMEM223, TMEM247, TMEM253, TMEM254, TMEM270, TMEM272, TMEM65, TMEM74, TMIGD1, TMPRSS2, TMPRSS3, TMPRSS4, TMX4, TNFRSF13B, TNFRSF13C, TNIP1, TNNI3, TNRC18, TOMM5, TOX, TP53INP1, TP53TG5, TPO, TPPP3, TPRA1, TPRG1, TRAF2, TRAF7, TRERF1, TRIM45, TRIM49, TRIM49C, TRIM59, TRIM60, TRIQK, TRPC1, TRPM5, TSEN54, TSGA10IP, TSKU, TSPAN9, TSPY1, TSPY10, TSR3, TTC16, TTC21B, TTLL1, TTLL12, TTLL7, TTYH2, TUBB6, TUBGCP3, UBAP1L, UBE2G1, UCK2, UCN2, UGT2A3, UMOD, UMODL1, UPF2, UQCR10, UQCRFS1, USH2A, USP17L11, USP17L22, USP17L7, USP9Y, VIM, VIP, VMO1, VPS16, VSIG4, VSTM4, WDR17, WDR47, WDR55, WDR64, WDR93, WIPI1, WNT2B, WNT3, WNT5A, XPO7, XYLB, YDJC, ZAN, ZBTB16, ZBTB32, ZCCHC13, ZCCHC24, ZCWPW1, ZFP2, ZFP92, ZFYVE21, ZIC4, ZMIZ1, ZNF214, ZNF226, ZNF326, ZNF354C, ZNF417, ZNF429, ZNF440, ZNF469, ZNF500, ZNF534, ZNF571, ZNF610, ZNF669, ZNF678, ZNF705A, ZNF708, ZNF713, ZNF728, ZNF75A, ZNF839, ZNF846, ZSCAN12, ZSCAN20, ZSCAN23
Column: 41598_2019_44991_MOESM2_ESM.xlsx-Feuil1-Unnamed_0
Caption: Supplementary Dataset S1

Genes (580): AAK1, ABCB9, ABCG2, ABHD12, ACER2, ACRV1, ADAM30, ADAMTS20, ADAMTS3, ADGRF1, ADGRG5, ADGRL1, ADHFE1, ADRB2, AFF1, AFG1L, AGO2, AIFM3, AKAP13, AKAP4, AKAP6, AKR1C4, ALDH3A1, AMER2, AMT, AMY1C, ANKAR, ANKRA2, ANKRD23, ANKRD35, ANKRD65, ANKS6, AP4S1, APBB2, APOBR, ARHGAP25, ARHGAP4, ASTL, ATAD2B, ATP8B4, ATXN2, BAIAP3, BBS12, BCL2L15, BDKRB2, BEND5, BICD2, BLNK, BMPER, BPY2C, BRSK2, BSDC1, C10orf88, C10orf95, C17orf75, C1orf116, C1orf185, C22orf15, C2CD4C, C9orf57, CA10, CACNA1F, CACNG4, CALCOCO1, CAMKK2, CARD11, CARD14, CASP10, CAVIN4, CBLC, CBX8, CC2D2A, CCAR2, CCDC141, CCDC187, CCDC198, CCDC85A, CCK, CCL11, CCL2, CCNG2, CCRL2, CCSER2, CD163L1, CD200, CD300LF, CD72, CDHR3, CDK17, CDKN1B, CDYL, CEP131, CFAP206, CFAP300, CGGBP1, CGN, CHD7, CHRM1, CHRNA1, CHST8, CIMAP3, CISD2, CITED1, CLCN1, CLDND1, CLEC4G, CLK1, CLRN3, COG7, COL4A1, COL4A4, COL7A1, CPEB1, CRTC3, CRY2, CRYGS, CST6, CST7, CT55, CTAG2, CTAGE1, CTSW, CXCR1, CYP1A1, CYP1A2, CYP1B1, CYS1, DDX43, DEFB4B, DEGS1, DEPDC7, DHX35, DMRTA2, DNAH12, DNAJC22, DNER, DNMBP, DOCK11, DPP4, DUSP18, DUSP4, DYDC1, EARS2, EDIL3, EDN1, EFCAB3, EFEMP1, EGFLAM, EGR1, EHF, ENDOD1, EPN2, EPPIN-WFDC6, ERCC2, ERICH5, ERMARD, ERVFRD-1, EXOC3, EXT2, FABP1, FAM110B, FAM133A, FAM170A, FAM174B, FAM187B, FAM222A, FAM227A, FASTKD3, FBP1, FBXL5, FBXO16, FBXO30, FBXO44, FERD3L, FERMT2, FEZF2, FGF2, FGL2, FHDC1, FLAD1, FLRT1, FMNL2, FMO2, FNDC5, FOSL2, FOXD3, FOXL2NB, FRMD4A, FUNDC1, FUT2, GABRA4, GABRE, GABRG1, GADD45A, GAL3ST4, GALNT6, GARIN3, GDF10, GGN, GHSR, GIPC3, GLRB, GMNC, GOLGA8S, GPATCH2, GPR101, GPX2, GPX3, GRAMD1B, GRAMD4, GRAP, GREB1, GREM1, GRIA2, GRIK1, GRM4, GRM6, GSDMD, GUCA2B, H4C16, HAL, HDX, HELT, HEPN1, HERC2, HERPUD2, HGH1, HHATL, HHIPL1, HMGCS1, HMGXB3, HMSD, HOXD3, HOXD4, HPS4, HS1BP3, HSD17B13, HSPBAP1, HTATIP2, HTR1B, ID1, ID2, IFI16, IFNA4, IFNA6, IGSF9B, IL12A, IL17C, IL25, IL36RN, IL6R, INSIG1, INTS14, IQCN, IQSEC2, IRF6, IRS2, ITGAM, KALRN, KANK1, KANSL3, KCNA5, KCNH5, KCNJ13, KCNJ6, KCNK2, KHDC1L, KIF3C, KIF5C, KIRREL3, KLF4, KLF5, KLHL29, KLK2, KRABD2, KRABD3, KRT14, KRT6C, LACC1, LACTBL1, LAMP3, LBH, LCE1A, LCE2B, LCN6, LCNL1, LCOR, LEP, LGALS7B, LHFPL7, LHX8, LIAS, LIFR, LMCD1, LPIN1, LPXN, LRIG1, LRRC9, LRTM3, LTO1, LYG2, LYZL4, MADD, MAGEA11, MALT1, MAP3K13, MAP6, MAP6D1, MAPK10, MB21D2, MC2R, MESP2, MINDY1, MN1, MRGPRX4, MSMO1, MTMR3, MUC20, MVK, MYBPC1, MYBPC2, MYH7B, MYO1E, MYOM3, MZB1, NALCN, NAPEPLD, NARS2, NBPF1, NCOA6, NCOA7, NES, NEXMIF, NIM1K, NIPBL, NISCH, NKX3-1, NLRP2, NME9, NOD1, NPFFR1, NRDE2, NUDT11, NUDT4, NUTM2F, OCLN, OGT, OOSP2, OR10A2, OR10C1, OR13C9, OR14A16, OR1I1, OR2F2, OR4C12, OR4C16, OR4N2, OR4P4, OR51I1, OR52E4, OR52M1, OR5AN1, OR5B2, OR5D13, OR5H15, OR8A1, OR8K3, ORAI3, OSBPL9, P2RX5, P2RY14, P4HA1, PANO1, PARVB, PAX4, PCED1B, PCNX4, PDE9A, PDIK1L, PDZRN3, PEAR1, PFKFB3, PGCKA1, PGS1, PHF21B, PHF8, PHLDB2, PIK3R4, PIWIL3, PKIA, PKN3, PLA2G4E, PLEKHG4B, PLEKHM3, PLK2, PLXDC1, PMEPA1, PNMA1, POLL, PPP1R12C, PRAG1, PRB2, PRCD, PRMT8, PRPF18, PRR15L, PRSS48, PRTG, PRXL2A, PRY, PSKH2, PSMC6, PSTPIP2, PTAFR, PTPRB, PTPRD, PXDC1, RAB38, RAB3A, RAB40A, RAB5A, RASA4B, RAX, RBM19, RBM48, RBM4B, RBP4, RCOR3, RCVRN, RDH16, RFFL, RFLNA, RGS19, RGS2, RHBDL1, RIN2, RIPK4, RNF103, RNF170, RNF222, RNF32, RNF43, ROS1, RPS6KL1, RSKR, SALL2, SAMD8, SCGB1C1, SELENOV, SEMA6A, SERGEF, SERPINI1, SETBP1, SETD6, SETDB2, SFTA2, SHROOM3, SIGLEC12, SIRPD, SIRPG, SIRT4, SIX2, SLAMF9, SLC13A4, SLC16A6, SLC17A6, SLC17A9, SLC22A9, SLC25A28, SLC25A37, SLC2A12, SLC2A7, SLC34A2, SLC35D1, SLC39A12, SLC39A5, SLC45A3, SLC8A3, SMCO4, SMIM24, SMIM8, SMR3B, SMYD1, SNAI2, SON, SP3, SPAAR, SPART, SPATA31G1, SPATA6, SPDEF, SPSB1, SPTBN5, SPTLC3, SRI, SST, SSTR4, STRA8, STXBP3, STXBP4, SUCLG2, SULT4A1, SUPT7L, SUSD2, SV2B, SYNGR3, TAAR5, TAAR9, TAL2, TAOK3, TBC1D16, TBC1D26, TBC1D4, TBPL1, TBX15, TENT4A, TEX36, TFPI, TGFB2, TGFBR2, TGIF1, TGM7, TGOLN2, THBS1, TIPARP, TLCD3A, TMCC3, TMEM116, TMEM17, TMEM215, TMEM51, TMEM63B, TMF1, TMPRSS2, TMSB15B, TNPO2, TPPP, TRIB2, TRIM49D1, TRIM49D2, TRIM61, TRIM64, TRIM77, TRIQK, TRPM3, TTC39A, TUBA8, TXNIP, UBR3, ULK2, USP17L25, USP24, USP53, UXS1, VEZF1, VIRMA, WIPF1, WIPI1, WNK4, WNT2B, WWTR1, ZBTB10, ZBTB16, ZBTB4, ZBTB8B, ZC3H10, ZDHHC22, ZMIZ1, ZNF223, ZNF256, ZNF280B, ZNF280D, ZNF566, ZNF669, ZNF683, ZNF74, ZP2, ZPLD1, ZSCAN30, ZZEF1
Column: 41598_2019_44991_MOESM3_ESM.xlsx-Feuil1-Unnamed_0
Caption: Supplementary Dataset S2

Genes (1126): AAK1, AARD, ABCC1, ABCC8, ABHD1, ABHD15, ABHD4, ABI3BP, ABTB2, ACAN, ACE2, ACER2, ACOT12, ACR, ACSM4, ACTR3B, ACVR1B, ADAM32, ADAM7, ADAMTS1, ADCY5, ADGRA3, ADGRE2, ADGRG5, ADGRL2, ADH6, ADPRM, ADSL, AFF3, AGMAT, AGO2, AGTR1, AHCYL2, AIF1, AJM1, AK9, AKAP3, AKAP6, AKAP8L, AKNA, AKNAD1, AKR1C8, AKT3, ALDH3A2, ALG6, ALPP, AMDHD1, AMIGO3, AMN, AMY2B, ANGPTL2, ANKRD13D, ANKRD2, ANKRD27, ANKRD30A, ANKRD45, ANKS6, ANO1, ANP32D, ANXA10, APLF, APOBEC3A, APPBP2, AQP11, AQP3, ARHGAP15, ARHGAP45, ARHGAP6, ARHGEF1, ARHGEF10L, ARHGEF6, ARIH2, ARL5A, ASCL2, ASIC3, ATF6B, ATG4A, ATG5, ATP8B4, ATPSCKMT, AUNIP, AVIL, AVPR2, AXL, AZGP1, B3GALNT1, BACE1, BAG2, BAIAP2L2, BAP1, BCCIP, BCL2L10, BCL2L2, BCL6, BCL9L, BHMT, BMF, BMP3, BMPER, BOD1L2, BOLL, BPIFB3, BPIFC, BRAP, BRD10, BRIX1, BSDC1, BSN, BSPH1, BTBD16, BTK, BZW2, C10orf105, C1QA, C1QTNF5, C1orf116, C1orf146, C1orf21, C1orf216, C1orf50, C21orf140, C22orf42, C3orf49, C4orf17, C5orf47, C5orf58, C6orf163, C6orf47, C9orf153, C9orf78, CA7, CABP5, CACNA1I, CACNA2D1, CACNG3, CADM1, CADM3, CALR3, CAMKK2, CAMP, CAND2, CAPN14, CASZ1, CBARP, CBLC, CBLN1, CBLN4, CCDC116, CCDC146, CCDC181, CCDC27, CCDC42, CCL4L2, CCN5, CCNG2, CD163L1, CD177, CD209, CD226, CD244, CD300LD, CD52, CD72, CD93, CDH12, CDH15, CDK5R1, CDKL1, CDKL4, CDS1, CDX1, CDX2, CDX4, CELF5, CENPS-CORT, CENPV, CEP44, CEP76, CEP95, CERCAM, CETP, CFAP107, CFHR2, CGNL1, CHCHD4, CHCHD6, CHIC2, CHKA, CHPF, CHRNA9, CHRNB1, CHRNB3, CHST15, CHURC1-FNTB, CIAPIN1, CILP, CIMIP2A, CLCN1, CLDN22, CLDN8, CLDN9, CLEC3A, CLEC4M, CLIC6, CMC2, CMKLR2, CMTR1, CNNM2, CNOT12, CNR1, COG7, COL21A1, COL28A1, COL4A1, COL4A4, COMMD8, COQ7, CORO1C, CPEB3, CRCT1, CREB5, CREBRF, CRHR1, CRIP1, CRISPLD1, CRK, CRLF3, CSDC2, CSF3, CSKMT, CSMD2, CST5, CST8, CTSC, CTSH, CXCL1, CXCR5, CXorf38, CYP1A1, CYP1A2, CYP21A2, CYP26A1, CYP4A11, CYS1, CYTH1, DAND5, DAPP1, DCDC1, DCHS1, DCST1, DCSTAMP, DCTN1, DDN, DDR1, DDRGK1, DEFB108B, DEGS1, DENND2B, DHODH, DHX29, DICER1, DIP2A, DLK1, DMRTC1B, DNAJC5G, DND1, DNM1L, DOCK9, DOK2, DOK3, DRAXIN, DRC11, DRC2, DTX3L, DUOX2, DUSP22, DYDC2, DYNLT4, DYSF, E2F3, E2F5, EBF3, EFCAB3, EFNA2, EFS, EGFLAM, EHBP1L1, EIF4E, ELL, ELOA, EMC9, EMP1, ENDOU, ENSA, ENTPD1, EPB41L4A, EPB41L4B, EPDR1, EPHA10, EPHA2, EPHB6, EPPIN, EPSTI1, ERCC4, ERICH4, ERICH5, ERLIN1, ERMN, ETV6, EVA1A, EVA1C, EXOSC2, EXOSC7, F10, F12, FABP7, FABP9, FAM107B, FAM110A, FAM124B, FAM174B, FAM181A, FAM228A, FAM25C, FAM53A, FAM89A, FAM89B, FANCD2OS, FAT3, FBH1, FBXO24, FBXO32, FBXO43, FCGR2C, FCRL2, FCRLB, FERD3L, FEZF2, FFAR4, FGA, FGF10, FGF12, FGF7, FGFR2, FHDC1, FHIP1A, FHL5, FLT4, FNDC1, FNDC5, FNTB, FOLR2, FOXD4, FOXF2, FOXH1, FOXN4, FOXO3, FPR2, FRG1, FRG2B, FRMD4B, FRRS1, FSTL3, FUT9, FZD3, FZD9, G0S2, GAB3, GABRA1, GABRP, GAD1, GAL3ST1, GAL3ST3, GAN, GAREM2, GATA5, GBX2, GCNT3, GDF2, GDPD1, GDPD2, GEMIN5, GEMIN6, GEMIN7, GGCX, GHRH, GHRL, GJB6, GLB1L3, GLCE, GLMN, GLP2R, GLRX2, GML, GMNC, GNA15, GOLGA6L1, GOLGA6L4, GOLPH3L, GOT1L1, GPR107, GPR150, GPR160, GPR180, GPR32, GPR35, GPR42, GPR50, GPR55, GPR68, GPR85, GPR88, GPRC5B, GPX6, GPX7, GRAP, GRB7, GREB1, GREM2, GRM1, GRM5, GRM6, GSC2, GSG1L, GSTA2, GSTA3, GTF3A, GUCA2B, H1-8, HBE1, HCFC2, HENMT1, HERPUD2, HFE, HGF, HILPDA, HIVEP1, HJV, HNRNPAB, HOXA7, HOXB7, HPS1, HSF4, HTR1A, HTR3A, HTR3C, ICAM5, ICOSLG, ID1, IER5L, IFITM5, IFNK, IGF1, IGFL3, IGSF11, IL12RB1, IL1RAPL2, IL22, IL24, IL2RB, IL36RN, INMT, INPP1, INSL6, IPO13, IQCE, IQCN, IQSEC2, IRAG1, IRAG2, IRF1, IRF5, IRF6, IRX6, ISL1, ISY1, ITPRID1, JAK3, JAKMIP1, KCNA5, KCNC2, KCND2, KCNE4, KCNG1, KCNG4, KCNH5, KCNIP2, KCNK10, KCNK12, KCNK9, KCTD15, KCTD8, KDM4A, KDM5D, KHDC1, KIF12, KIF5C, KIRREL3, KISS1R, KLF4, KLF9, KLHDC1, KLHL3, KLHL41, KLK12, KLK2, KLRC2, KRABD2, KRT32, KRT79, KRT86, KRTAP10-6, KRTAP12-1, KRTAP13-1, KRTAP13-4, KRTAP19-3, KRTAP19-7, KRTAP4-11, KRTAP4-2, LARGE1, LBX2, LCE1A, LCE6A, LCN10, LDB3, LDHAL6A, LDHC, LEF1, LEP, LGI3, LGI4, LGR5, LGR6, LGSN, LILRA4, LILRA6, LILRB5, LIN28A, LIPC, LPIN1, LRAT, LRIT2, LRP4, LRRC34, LRRC69, LRRK2, LRTM2, LSMEM2, LST1, LTO1, LUC7L, LY6G6C, LYAR, LYPD4, LYSMD2, LYZL4, LZTS3, MACC1, MAGEA11, MALT1, MAMDC4, MAN1C1, MAP3K13, MAP6, MARCO, MAST1, MC3R, MCL1, MDGA2, MEF2D, MEI1, MEMO1, MEST, MFNG, MFSD8, MGAM2, MIER1, MILR1, MIXL1, MLH3, MLKL, MLLT10, MMEL1, MMP27, MMP9, MOXD1, MPHOSPH10, MREG, MROH9, MRPL17, MRPL32, MRPL36, MSS51, MT1HL1, MTMR11, MTMR9, MTUS2, MUC7, MYBPC3, MYBPH, MYH6, MYH7B, MYH8, MYLIP, MYLK4, MYO15B, MYO7B, MYOM1, MYOZ1, MYPOP, NAA16, NANOGNB, NAPEPLD, NAT2, NAV3, NAXD, NBEAL1, NBPF1, NBR1, NCALD, NCCRP1, NCKAP5L, NCSTN, NDUFAF2, NEFH, NELFCD, NELL2, NETO2, NEURL1B, NEUROD1, NEUROD4, NFAM1, NGF, NID1, NKAIN1, NKG7, NKX3-1, NLRP10, NLRP13, NLRP5, NMBR, NOM1, NOP56, NOPCHAP1, NOS1, NOXO1, NPBWR1, NPEPL1, NPSR1, NR1H2, NR1I3, NR4A2, NR5A2, NSUN3, NT5C3A, NTHL1, NTMT2, NTRK3, NUP133, NUPR2, NUTM2A, NXF3, NYAP1, OCA2, ODAPH, ODF4, OLFM4, OLIG3, OPRPN, OR10A3, OR10G3, OR10K2, OR10Z1, OR11G2, OR13C4, OR14C36, OR1J1, OR1J4, OR1K1, OR1Q1, OR2G6, OR2K2, OR2T1, OR2T5, OR2W1, OR3A2, OR4B1, OR4C3, OR4D6, OR4F15, OR4M2, OR4N2, OR51A2, OR51T1, OR52N2, OR52R1, OR5A1, OR5AK2, OR5B12, OR5D13, OR5H14, OR5I1, OR5M11, OR6C70, OR6K6, OR6N1, OR7D4, OR7G3, OR8U3, OTOL1, OVOL3, OXSR1, P2RX1, P2RX5, P4HA1, P4HA3, PAPOLG, PAPSS2, PARD3, PARL, PARP10, PARP6, PARVB, PARVG, PAX2, PAX8, PCDH11Y, PCDHB16, PCGF6, PCP4L1, PDE1B, PDE4A, PDE6C, PDE9A, PDGFC, PDIA5, PDYN, PDZK1, PERM1, PFKFB2, PHETA1, PIAS3, PIBF1, PIK3AP1, PLA2G1B, PLAAT5, PLCD1, PLEK, PLEKHA8, PLGLB1, PLIN1, PLIN2, PMEPA1, PMP2, PNMA5, PNMA6A, POGLUT2, POLD4, POLR3G, POM121L12, POP1, POTEA, POTEB2, POTEC, POTED, POTEM, POU6F1, PPFIBP2, PPM1M, PPP1R13L, PPP1R27, PPP1R3A, PRAMEF25, PRB1, PRELID3A, PREX2, PRKAR1B, PRND, PRPF18, PRPH2, PRR18, PRR22, PRR23A, PRR23C, PRR27, PRSS53, PSAPL1, PSMD5, PSORS1C2, PTAFR, PTF1A, PTPN7, PTPRD, PTPRK, PTPRN2, PTPRR, PTX4, PUM1, PWP2, PXYLP1, PYDC2, QRFPR, RAB40A, RAET1E, RALA, RASA4B, RASGEF1C, RASL12, RASSF3, RASSF9, RBM27, RBM28, RBM33, RBM44, RBM45, RBP4, RCE1, REG3G, RETREG1, RFK, RFX1, RGN, RGS1, RGS8, RHOG, RHOXF1, RIMBP3, RIMKLB, RIN2, RIOX1, RIPOR3, RIPPLY3, RNF144B, RNF17, RNF170, RNF186, RNF215, RNF216, RNF223, RNF40, RNF44, RNLS, RPGRIP1, RRP1, RSPH4A, RTN4RL1, RTP3, RUNX1, RYK, S100A2, S100B, SAXO4, SCAF1, SCAMP2, SCGB2A1, SCML2, SCML4, SCNN1A, SCUBE1, SCUBE3, SCYL3, SDC4, SEC14L6, SEC16B, SEC31B, SELP, SEM1, SEMA5A, SERINC4, SERPINB7, SERPINE3, SERTM1, SEZ6L, SFRP4, SFTPB, SFTPC, SGIP1, SGMS1, SH2D7, SH3RF2, SHC1, SHROOM3, SHROOM4, SIRT6, SIX4, SLAIN1, SLC11A1, SLC12A1, SLC13A2, SLC13A4, SLC15A1, SLC16A4, SLC16A6, SLC17A4, SLC19A1, SLC25A33, SLC2A14, SLC2A7, SLC2A9, SLC35F3, SLC35H1, SLC38A11, SLC4A4, SLC51B, SLC5A1, SLC9A9, SLC9B1, SLC9C1, SLCO1B3, SLIT2, SMAP1, SMIM18, SMR3A, SMR3B, SMTNL1, SNAI2, SNRPD1, SNX14, SOFU1, SOX18, SP2, SP9, SPACA5, SPACA5B, SPANXN1, SPATA17, SPATA21, SPATA45, SPDEF, SPEF2, SPINT3, SPINT4, SPMIP10, SPRYD3, SPTA1, SPTLC3, SQSTM1, SRRM3, SSTR5, ST6GALNAC5, STEAP1, SUCLG2, SUPT5H, SUSD6, SV2A, SVEP1, SYNPO2, SYNRG, SYT1, SYT10, SYT12, SYT15, SYT3, SYT8, TAF1A, TAF3, TAL2, TAOK3, TAP2, TAPT1, TARP, TAS2R13, TAT, TBC1D23, TBC1D24, TBC1D2B, TBX4, TBXA2R, TCHH, TCL1A, TDO2, TDRD10, TDRD15, TECTB, TEKTL1, TENT5C, TEX2, TEX29, TEX46, TFIP11, TG, THAP12, THOC6, TIGD7, TIGIT, TIMP4, TLCD3A, TM4SF19, TMCC2, TMED5, TMEM151A, TMEM169, TMEM170A, TMEM196, TMEM201, TMEM232, TMEM240, TMEM254, TMEM269, TMEM38A, TMEM44, TMEM72, TMPRSS3, TMPRSS5, TMSB15A, TMTC1, TMX1, TNFAIP3, TNFRSF1B, TNFSF13, TNFSF18, TNIK, TNIP2, TNIP3, TNNI1, TNRC6C, TOGARAM2, TP53INP1, TP53TG5, TPRA1, TPSD1, TRAF5, TRAF6, TRAPPC2L, TRIM22, TRIM36, TRIM64C, TRPV2, TSBP1, TSPAN32, TSPY1, TSPYL6, TTC23, TTC23L, TTC39A, TTC7A, TTLL1, TTLL9, TUBA3D, TUBGCP6, TULP1, TUT7, TXNDC2, UAP1, UBE2L3, UBE2QL1, UBQLN3, UCK2, UCMA, UCP3, UNC5C, UNC5D, UROS, UTF1, UTP4, VAT1L, VAX1, VBP1, VEGFD, VEPH1, VGF, VKORC1L1, VN1R2, VNN1, VPREB3, VPS37C, VPS50, VSTM1, WDR4, WDR97, WFDC10B, WNT3, WNT3A, WNT5A, WSB1, XAF1, XG, XKR5, YBEY, YEATS2, ZAR1L, ZBED3, ZBTB16, ZBTB45, ZCCHC13, ZCCHC24, ZCCHC4, ZEB1, ZFHX2, ZFP2, ZFP37, ZKSCAN3, ZKSCAN4, ZMIZ1, ZMYND15, ZMYND19, ZNF134, ZNF2, ZNF213, ZNF215, ZNF229, ZNF234, ZNF24, ZNF248, ZNF34, ZNF366, ZNF391, ZNF394, ZNF417, ZNF426, ZNF484, ZNF506, ZNF516, ZNF556, ZNF624, ZNF630, ZNF639, ZNF660, ZNF691, ZNF709, ZNF75A, ZNF77, ZNF804A, ZNF90, ZPLD1, ZYG11A
Column: 41598_2019_44991_MOESM4_ESM.xlsx-Feuil1-Unnamed_0
Caption: Supplementary Dataset S3

Paper: PMC6586860
